Paper: PMC9886283 (part 173 of 238)
Gene lists read by software from the paper's tables and supplementary files (Rummagene). Names were converted to human gene symbols, whatever the organism studied; row order is not kept.

Column: Table1.XLSX-target_module_dn_symbol-Unnamed_130
Caption: Click here for additional data file
Genes (2427): A2M A4GALT AAAS AADAC AAK1 AAMDC AASS ABCA6 ABCB4 ABCB7 ABCC1 ABCD1 ABCD3 ABCF1 ABCF3 ABCG1 ABITRAM ABL1 ACAA2 ACACA ACAD10 ACADM ACAN ACAT1 ACBD3 ACBD4 ACD ACE ACIN1 ACLY ACOT9 ACP1 ACP6 ACSL6 ACSM3 ACTB ACTMAP ACTN1 ACTN3 ACVR1B ACVRL1 ACYP1 ADA ADAM11 ADAM17 ADAM30 ADAMTS1 ADAMTS2 ADAMTS5 ADAMTS6 ADAP1 ADAP2 ADCY8 ADD2 ADGRF5 ADGRL2 ADGRL3 ADH5 ADI1 ADIPOQ ADK ADM ADO ADPRH ADRB1 ADSL ADTRP AEN AFG3L2 AFTPH AGBL5 AGFG2 AGPAT4 AGRN AIF1 AIMP1 AIMP2 AIRIM AK2 AKAP12 AKAP3 AKAP5 AKAP7 AKAP8 AKIP1 AKR1B1 AKR1C2 AKR7A2 AKR7A3 ALAS1 ALDH18A1 ALDH1A1 ALDH1L1 ALDH3B1 ALDH3B2 ALDH5A1 ALDH7A1 ALDOA ALG6 ALOXE3 AMPD1 AMPH AMZ2 ANAPC13 ANAPC15 ANAPC2 ANGPTL2 ANKMY1 ANKRD10 ANO2 ANO3 ANP32A ANP32B ANP32E ANTKMT ANXA1 ANXA10 ANXA4 ANXA5 ANXA7 AOAH AP1B1 AP1S1 AP2M1 AP5S1 AP5Z1 APBA2 APBB3 APEX1 API5 APOL2 APOL3 APOL6 APRT AREL1 ARF1 ARF4 ARFGEF2 ARFIP2 ARG2 ARHGAP1 ARHGAP19 ARHGAP25 ARHGAP33 ARHGAP35 ARHGEF10L ARHGEF12 ARHGEF4 ARHGEF9 ARID1A ARID4A ARID4B ARK2N ARL1 ARL2 ARL4C ARL6IP4 ARL6IP5 ARMCX1 ARMCX4 ARMCX6 ARPC4 ARSD ASAP3 ASF1A ASF1B ASH2L ASIC3 ASMTL ASPH ASPHD1 ASS1 ATAD5 ATF6 ATF7IP ATG2A ATP11B ATP13A1 ATP13A3 ATP1B1 ATP1B3 ATP2B3 ATP5F1C ATP5F1D ATP5F1E ATP5IF1 ATP5MC1 ATP5MC2 ATP5MC3 ATP5ME ATP5MF ATP6V0E1 ATP6V0E2 ATP6V1A ATP6V1C1 ATP6V1D ATP6V1G1 ATP8A1 ATP9A ATRAID ATRX AURKA AURKAIP1 AURKB AVPR1A AZI2 B4GALT1 B4GALT3 BAALC BAAT BACE1 BAD BAMBI BANF1 BANP BASP1 BBS9 BBX BCAP29 BCL10 BCL2L10 BCL2L13 BCL7B BCL9 BCLAF1 BCOR BCORL1 BECN1 BEND5 BEX1 BICC1 BIN1 BIN3 BIRC5 BLCAP BLK BLTP2 BLZF1 BMP2 BMP6 BNC1 BNIP2 BNIP3L BPNT2 BRAF BRD3OS BRINP1 BRPF1 BSDC1 BTAF1 BTBD2 BTRC BUB1 BUB3 BUD23 BYSL C11orf24 C11orf68 C14orf93 C1QB C1QBP C2CD3 C2CD5 C2orf68 C3orf18 C6 C9orf78 CA12 CA14 CA2 CACFD1 CACNA1C CACNB3 CACYBP CAD CADM4 CALB2 CALCOCO1 CALR CALU CALY CAMK2N1 CAMSAP2 CAND1 CANT1 CAP1 CAPG CAPN10 CAPN15 CAPN2 CAPNS1 CAPRIN1 CASC3 CASD1 CASP10 CASP4 CASP5 CAST CASZ1 CAT CAVIN1 CAVIN3 CBFB CBX1 CBX5 CCDC177 CCDC181 CCDC57 CCDC86 CCDC90B CCN1 CCN5 CCNB1 CCNB2 CCND2 CCND3 CCNF CCNG1 CCNG2 CCNH CCNJL CCNL2 CCPG1 CCR4 CCRL2 CCT3 CCT4 CCT5 CCT7 CCT8 CD151 CD200 CD27 CD320 CD40 CD44 CD59 CD74 CD81 CD9 CDADC1 CDC123 CDC14A CDC20 CDC25A CDC25B CDC27 CDC42EP2 CDC42EP4 CDC6 CDC7 CDCA3 CDCP1 CDH13 CDH15 CDH9 CDK1 CDK19 CDK2 CDK2AP2 CDK4 CDKL1 CDKL2 CDKL3 CDKN1A CDKN2B CDKN3 CDON CDR2L CEBPB CEBPG CENPF CENPQ CENPT CENPU CEP135 CEP170 CEP290 CEP295 CEP97 CFAP46 CGREF1 CHAC1 CHCHD2 CHD5 CHERP CHI3L1 CHIC2 CHKB CHMP1B CHMP2A CHMP4A CHORDC1 CHPT1 CHRD CHRDL1 CHST8 CIAO3 CIB1 CILK1 CINP CIRBP CIRSR CKAP4 CKAP5 CKB CLASRP CLCN3 CLCN4 CLEC1A CLEC5A CLIC1 CLIP3 CLK2 CLOCK CLPP CLPTM1 CLSTN1 CLTB CLTC CMC2 CMPK1 CMTR1 CNBP CNIH1 CNOT1 CNOT9 CNP CNTN1 CNTNAP2 COA1 COA3 COASY COL4A1 COL4A2 COL4A6 COL5A1 COL5A3 COL8A2 COL9A2 COLGALT1 COLQ COMMD4 COMMD8 COMMD9 COPA COPB2 COPG1 COPS6 COPS7A COQ10B COQ7 CORO1A COTL1 COX10 COX15 COX6A1 COX6B1 COX6C COX7C COX8A COXFA4L2 CPA4 CPD CPNE1 CPNE3 CPNE6 CPSF6 CRABP2 CRADD CREB3 CREG1 CRELD1 CRHR1 CRK CRY1 CSDC2 CSE1L CSF2 CSF2RA CSGALNACT2 CSK CSNK1A1 CSNK2A2 CSRNP2 CSRNP3 CSRP1 CSRP2 CST6 CSTF2 CSTPP1 CTBP1 CTBP2 CTDP1 CTF1 CTLA4 CTNNA1 CTNNB1 CTNND1 CTPS1 CTSH CUBN CUEDC1 CUL1 CUTC CUX2 CWC25 CXCR3 CYB561 CYB5B CYB5R1 CYB5R4 CYC1 CYFIP1 CYP1B1 CYP2J2 CYP4B1 CYP4F11 CYP7A1 CYREN CYRIA CYRIB CYTH1 CYTIP DACT1 DAGLA DALRD3 DAPP1 DAZAP2 DBN1 DCAF1 DCAF17 DCAF8 DCBLD2 DCK DCLK2 DCLRE1B DCP1A DCXR DDB2 DDRGK1 DDX11 DDX18 DDX39A DDX49 DDX56 DECR1 DECR2 DEF6 DEK DENND2B DENND6B DFFA DGKI DHFR DHRS7B DHX15 DHX34 DHX40 DIP2A DIPK1A DIPK2B DKK2 DLC1 DLD DLGAP5 DLK2 DLX5 DMAC2 DMTN DNAH7 DNAI4 DNAJB1 DNAJB2 DNAJC1 DNAJC12 DNAJC28 DNAJC8 DNMT3A DNTTIP2 DOCK4 DOCK6 DOCK9 DOK2 DOK3 DOK5 DOP1B DPH2 DPH5 DPYSL3 DRAP1 DRICH1 DTL DTX2 DTX3 DTYMK DUS4L DUSP11 DUSP14 DUSP4 DYNC1H1 DYNLRB1 DZANK1 DZIP3 E2F8 E4F1 EBNA1BP2 EBP ECD ECH1 ECHDC2 ECHS1 ECI2 EDN1 EED EEF1A1 EEF1A2 EEF1D EEF1E1 EFCAB11 EFHC1 EFHD1 EFL1 EFNA1 EFNB1 EFNB2 EFR3A EFS EGLN3 EHD1 EHMT2 EI24 EIF1 EIF2D EIF2S2 EIF3A EIF3B EIF3D EIF3F EIF3H EIF3I EIF4A1 EIF4A3 EIF4B ELAVL4 ELF1 ELF2 ELK3 ELL ELOB EMC6 EMD EML1 EML2 EN1 ENAH ENO1 ENOSF1 ENTPD3 ENTREP2 ENTREP3 EOGT EPB41L2 EPB41L4B EPHA4 EPHB1 EPHB3 EPHB6 EPN3 ERBB2 ERCC8 ERG28 ERGIC2 ERH ERI2 ERICH1 ERLIN1 ERLIN2 ERMAP ERP29 ERP44 ESM1 ESR1 ETF1 ETFA ETFB ETS1 ETS2 ETV3 ETV7 EXO1 EXOC3 EXOSC8 EXT1 EYA1 EZH1 EZH2 F10 F12 F13A1 F2R FAAP100 FAF1 FAM114A2 FAM120A FAM131A FAM20B FAM216A FAM222B FAM53C FANCE FARSA FASTKD3 FASTKD4 FAT1 FAT4 FAU FAXDC2 FBXL4 FBXO11 FBXO21 FBXO41 FBXO5 FBXO7 FBXW11 FCER1A FCGBP FCGR2B FFAR3 FGF12 FGF14 FGF9 FHIT FHL2 FIG4 FIS1 FKBP3 FKBP8 FLAD1 FLT1 FLT3LG FN1 FN3KRP FOSL2 FOXC2 FOXG1 FOXJ3 FOXK2 FOXM1 FOXN1 FOXN3 FOXO3 FOXO4 FPGT FPR3 FRG1 FRMPD4 FSTL3 FTSJ1 FTSJ3 FUS FXN FXR1 FXR2 FYCO1 FZD2 FZD6 FZD7 FZD9 G0S2 G3BP1 G3BP2 G6PD GAA GABBR1 GABRA1 GABRD GABRP GADD45GIP1 GAGE1 GAL3ST1 GALE GALK1 GALK2 GALNT1 GALNT10 GALT GAPVD1 GAREM1 GATAD1 GATAD2A GATD3 GBE1 GBF1 GCC2 GCH1 GCKR GCLM GDAP2 GDI1 GDI2 GDPD2 GDPD3 GET1 GFI1 GGCT GGNBP2 GID4 GIPC2 GJA1 GJA5 GJC1 GLB1L GLB1L2 GLI3 GLMN GLO1 GLRX GLRX5 GLS GLS2 GLT8D2 GMPPA GNA14 GNAI2 GNAS GNAZ GNB2 GNB5 GNG13 GOLGA7 GOLIM4 GOLM1 GOLPH3L GOSR1 GOT2 GPATCH2L GPD1L GPLD1 GPN3 GPR171 GPR183 GPR3 GPR37L1 GPRASP3 GPRC5A GPS1 GPSM2 GPT GPX1 GPX3 GRAP GRAP2 GRB14 GRB2 GRHPR GRIA3 GRK3 GRM3 GRN GRP GSDMB GSPT1 GSS GSTP1 GSTZ1 GTF2A2 GTF2H5 GTF3C2 GTPBP2 GTPBP3 GTPBP4 GTPBP8 GTSE1 GYG1 GYPC GYS1 GZMH H1-10 H2AC13 H2AC25 H2AZ2 H2BC21 H2BC9 HACD3 HADH HAND2 HAPLN2 HAT1 HAUS6 HCCS HCN2 HDAC1 HDAC2 HDAC5 HDLBP HEATR1 HEATR6 HECA HERC4 HGH1 HHAT HIC1 HIF3A HINFP HIRIP3 HJURP HK1 HK3 HLA-B HLA-DOB HLA-DQB2 HLA-F HLTF HMBS HMG20B HMGB1 HMGB3 HMGN4 HMMR HNRNPA0 HNRNPA1 HNRNPAB HNRNPC HNRNPD HNRNPF HNRNPH1 HNRNPH3 HNRNPUL1 HOMER1 HOOK2 HOXA2 HOXC4 HPCAL4 HPS1 HPSE2 HSF2 HSP90AA1 HSPA14 HSPA4 HSPA8 HSPB1 HSPB6 HSPB7 HSPBP1 HSPD1 HSPE1 HSPG2 HTATIP2 HTATSF1 HYAL4 HYI IARS1 IARS2 IBTK ICAM5 ICMT ICOSLG IDH3A IDH3G IER2 IER3 IFIT5 IFITM1 IFNAR1 IFRD2 IFT122 IFT140 IFT38 IFT52 IFT88 IGF2R IGFBP3 IGFBP4 IGSF6 IGSF9B IKZF5 IL10 IL10RA IL11 IL12RB2 IL17RC IL18 IL1A IL1B IL2RA IL7R IMP3 IMPA2 IMPDH1 IMPDH2 INA INO80B INPP1 INPP5B INPPL1 INSIG2 INTS1 INTS5 INVS IQSEC2 IQSEC3 IRF8 ISOC1 IST1 ITCH ITGA6 ITGAE ITGB1BP1 ITGB1BP2 ITGB5 ITM2A ITPKB ITPKC ITPR3 JAG1 JARID2 JMJD1C JMJD6 JPH2 JPT1 JUN JUP KANK2 KARS1 KAT2B KAT5 KATNA1 KATNIP KBTBD2 KBTBD4 KCNA1 KCNB1 KCNC1 KCNC4 KCNE4 KCNH6 KCNJ10 KCNJ3 KCNJ8 KCNJ9 KCNK2 KCNK3 KCNMB1 KCTD13 KCTD2 KCTD20 KDELR1 KDELR2 KDELR3 KDM1A KDM2A KDM3A KDM4A KDM5A KDM7A KDM8 KEAP1 KHNYN KIF11 KIF14 KIF18B KIF1A KIF20A KIF21B KIF23 KIF4A KIF5A KIN KITLG KL KLF10 KLF11 KLF13 KLF6 KLHDC2 KLHDC8A KLHL25 KLK7 KLRG1 KMT2B KMT5B KNTC1 KRT18 KRT19 KRT6A KRT75 LAMB4 LAMC1 LAMP2 LAMP3 LAMTOR2 LAP3 LARGE1 LARP1 LARP4 LASP1 LAT2 LATS1 LBR LCAT LDB3 LDHA LEP LEPROTL1 LGALS3BP LGMN LHPP LIG1 LIMK2 LIN7C LMAN1 LMF2 LMNA LMNB1 LMNB2 LMTK2 LPAR1 LPCAT4 LPGAT1 LPL LRIF1 LRIG2 LRP4 LRP6 LRP8 LRRC14 LRRC20 LRRC32 LRRC42 LRRC59 LRRC8B LRRC8E LSAMP LSM1 LSM2 LSM3 LSM4 LSM5 LSM6 LSM7 LSM8 LUC7L2 LY6E LY75 LY96 LYPLA1 LYRM4 MACO1 MACROD1 MAD2L1 MADCAM1 MADD MAG MAGED1 MALT1 MAN2A2 MAN2C1 MANEA MAOB MAP2 MAP3K11 MAP3K6 MAP4K2 MAP4K4 MAP7 MAP7D1 MAPK11 MAPK1IP1L MAPK6 MAPK8 MAPK8IP2 MAPK9 MAPKAPK3 MAPKAPK5 MAPKBP1 MAPRE1 MAPT MARCKS MARCO MATN1 MATR3 MAX MBIP MBNL1 MBTD1 MCFD2 MCM10 MCM3 MCM5 MCM7 MCPH1 ME2 MED1 MED12 MED20 MED21 MED22 MED24 MED27 MED28 MED4 MEGF8 MEN1 MEOX2 MEPCE MEST MET METAP1 METTL1 METTL16 METTL25B METTL2B METTL5 MFAP3 MFHAS1 MFN2 MFNG MFSD1 MGAT3 MICALL1 MICB MID1IP1 MIER2 MIF MINDY1 MIS18A MITF MKNK1 MKRN1 MKRN2 MKS1 MLH1 MLH3 MLLT11 MLLT3 MLXIPL MMADHC MMP19 MMP27 MMRN2 MN1 MNAT1 MOB1A MOBP MOSPD3 MPC1 MPHOSPH10 MPHOSPH8 MPI MPRIP MPST MPV17 MPZL1 MRE11 MRM1 MRPL12 MRPL17 MRPL20 MRPL23 MRPL33 MRPL4 MRPL44 MRPL58 MRPS12 MRPS16 MRPS31 MRPS33 MRPS34 MRPS7 MRTO4 MSMO1 MSN MSRB1 MST1 MTA1 MTCH2 MTFR1 MTHFD1 MTIF2 MTMR2 MTMR6 MTOR MTSS2 MTX2 MVK MXD3 MYBL1 MYC MYCBP MYD88 MYDGF MYH11 MYO10 MYO19 MYO1D MYO9A MYOM2 MYOT MYOZ3 N4BP3 NAA50 NAGA NAGPA NALF1 NAP1L1 NAP1L2 NAV2 NBN NCAM1 NCAPG2 NCAPH2 NCBP2 NCF2 NCLN NCOA2 NCOA3 NDC1 NDC80 NDNF NDRG1 NDRG2 NDRG3 NDUFA1 NDUFA3 NDUFA5 NDUFA9 NDUFAB1 NDUFAF1 NDUFB1 NDUFB11 NDUFB3 NDUFB5 NDUFB7 NDUFS4 NDUFS6 NDUFS8 NDUFV1 NEB NECAB2 NEK1 NELFB NELFCD NELFE NENF NETO2 NEU1 NEU3 NF1 NFATC4 NFIC NFIX NFKBIL1 NFU1 NFYC NHP2 NID1 NIPSNAP3B NISCH NIT1 NIT2 NKTR NMD3 NME7 NMRK1 NNT NOCT NOL11 NOL6 NONO NOP16 NOP56 NOTCH4 NPDC1 NPIPA1 NPL NPLOC4 NPM1 NPM3 NR0B2 NR2F2 NR2F6 NR6A1 NRDC NRDE2 NRF1 NRGN NRIP1 NRIP2 NRIP3 NRP1 NRP2 NSD3 NSDHL NSG2 NT5C NT5DC2 NT5E NTAN1 NTSR2 NUDCD3 NUDT1 NUP153 NUP188 NUP37 NUP62 NUP85 NUP88 NUP93 NXPH3 NXT1 OARD1 ODC1 OGG1 OLA1 OLAH OMD OPA3 OPLAH OR12D3 ORC1 ORC2 ORC5 ORMDL2 OSBPL11 OSBPL9 OSGIN2 OTUB1 OTUB2 OTUD3 OVOL1 OVOL2 OXA1L OXLD1 OXSR1 P2RX7 P3H2 P3H4 PABPC1 PAFAH1B1 PAICS PAK3 PAM16 PANK3 PANX1 PARD6A PARG PARP1 PARP2 PARP4 PAXIP1 PBX1 PBX3 PCCB PCDH1 PCDH12 PCDHA9 PCDHB6 PCGF3 PCLAF PCM1 PCNA PCNX2 PCYT1A PDCD6 PDE1B PDE2A PDE3B PDE4A PDE4B PDE5A PDE6B PDGFB PDGFD PDHA1 PDIA2 PDIA3 PDIA4 PDIA5 PDK2 PDLIM3 PDLIM4 PDLIM5 PDP1 PDPR PDS5A PDZRN3 PEA15 PEBP1 PELP1 PEX10 PEX16 PEX7 PFAS PFKL PFN1 PGAM1 PGAP3 PGAP4 PGK1 PGM1 PGM5 PGPEP1 PGRMC1 PGS1 PHB1 PHB2 PHC3 PHF20 PHF3 PHGDH PHLDA1 PHLPP2 PHYH PI4K2A PIAS2 PIAS4 PIBF1 PIDD1 PIEZO1 PIGC PIGF PIGG PIGO PIGQ PIGT PIGV PIK3C3 PIK3CA PIK3R5 PILRA PIN4 PIP4K2B PIR PISD PITPNB PJA1 PJA2 PKD1 PKM PKMYT1 PKNOX2 PKP2 PLA2G4A PLA2G5 PLA2G7 PLA2R1 PLAC8 PLAGL1 PLCB4 PLCG1 PLD2 PLEKHA5 PLEKHA6 PLEKHM1 PLEKHO1 PLEKHO2 PLIN2 PLK1 PLPBP PLSCR1 PLSCR4 PLVAP PLXNA1 PLXNB2 PMM1 PMS1 PMVK PNKP PNMA1 PNMT PNO1 PNP PNPLA4 PNPO PODXL2 POGZ POLM POLQ POLR1F POLR2D POLR2F POLR2H POLR2I POLR3C POLR3D POLR3E POLR3G POLR3K POP1 POP4 POPDC2 POU3F3 PPA2 PPCS PPFIBP1 PPIA PPM1A PPM1D PPM1E PPM1G PPP1CA PPP1CC PPP1R1A PPP1R37 PPP1R8 PPP2CB PPP2R2A PPP2R5C PPP2R5E PPP3CB PPP3R1 PPP4R1 PPP4R2 PPRC1 PRAF2 PRC1 PRCP PRDX1 PRDX3 PRDX4 PREPL PRICKLE3 PRIM1 PRKAB2 PRKAR1A PRKCG PRKCQ PRKCZ PRKD3 PRKG1 PRMT2 PRMT7 PRODH2 PROSER1 PRPF19 PRPF4 PRPF40A PRPF8 PRPS1 PRRC2C PRRG2 PRRG4 PRSS12 PRSS21 PRSS22 PRSS23 PRSS3 PSAP PSIP1 PSMA6 PSMA7 PSMB1 PSMB5 PSMC3IP PSMC6 PSMD1 PSMD3 PSMD4 PSME1 PSME2 PSMG1 PSMG2 PTAFR PTBP1 PTDSS1 PTER PTGDS PTGES PTGIR PTGS1 PTGS2 PTK2 PTK2B PTPA PTPN12 PTPN21 PTPN22 PTPRB PTPRF PTPRK PTPRO PTTG1 PUF60 PUM1 PWP1 PXMP2 PYGB PYGL PYROXD1 QDPR QPRT QTRT1 R3HDM2 RAB11B RAB15 RAB20 RAB22A RAB27A RAB2A RAB33A RAB3A RAB40C RAB5A RAB6A RABAC1 RABGAP1L RACGAP1 RAD50 RAD51 RAD9A RAE1 RALB RALYL RAN RANBP6 RAP1A RAP1B RAP1GAP2 RAP1GDS1 RAPGEF2 RAPGEF3 RAPGEF4 RAPSN RASA1 RASA4 RASL12 RASSF7 RASSF8 RBBP7 RBM10 RBM14 RBM15B RBM23 RBM25 RBM3 RBM41 RBMX2 RBP4 RBX1 RCC1L RCL1 RCN3 RDH11 RECQL4 RENBP RER1 RERGL RETREG3 RFC2 RFC3 RFC4 RFK RFPL2 RFTN1 RFWD3 RGCC RGN RGS10 RGS7 RHBDF1 RHEB RHOA RHOD RHOQ RIC3 RIDA RIMS1 RIMS3 RIN2 RIPK2 RLN2 RMDN1 RMI1 RMND1 RNASEH2A RNF115 RNF125 RNF19A RNF208 RNF4 RNF43 RNF44 RNF5 RNF7 RNH1 RNMT ROBO1 ROBO4 ROR2 RP2 RPA2 RPA3 RPAP1 RPE RPF1 RPH3AL RPIA RPL13A RPL14 RPL15 RPL23A RPL27 RPL28 RPL30 RPL31 RPL32 RPL35A RPL36 RPL36AL RPL37 RPL37A RPL41 RPL6 RPL7A RPLP0 RPLP1 RPN2 RPP30 RPP38 RPS12 RPS13 RPS14 RPS19 RPS25 RPS27 RPS27L RPS29 RPS3 RPS3A RPS4X RPS4Y1 RPS5 RPS6 RPS7 RPS8 RPSA RRAGA RRAGB RRAGC RRAGD RRP1B RSAD1 RSBN1 RSRC1 RTL8A RTN2 RTN3 RTRAF RUSC2 RWDD2B RXYLT1 RYK RYR3 S100A11 S100A13 S100A14 S100A4 S100A5 S100A8 S100A9 S100B S100PBP SAC3D1 SACK1E SACM1L SACS SAE1 SALL1 SAMD4B SAP18 SBNO1 SCAF8 SCAMP2 SCAMP5 SCAND1 SCAPER SCCPDH SCD SCG3 SCGB1D2 SCLY SCMH1 SCML1 SCN8A SDAD1 SDC1 SDHB SEC16A SEC24A SECISBP2L SELENOT SEMA4D SEMA6D SENP7 SERBP1 SERF2 SERINC3 SERPINA7 SERPINB4 SETD1A SETD5 SF3A3 SF3B1 SF3B3 SF3B4 SF3B5 SFPQ SFRP4 SFRP5 SFXN1 SGCA SGK1 SGSM2 SH2B2 SH3GLB1 SH3TC2 SHB SHCBP1 SHMT1 SHQ1 SIAH2 SIGLEC9 SIGMAR1 SIPA1 SIRT2 SIRT4 SIX1 SKA1 SKIC2 SKP2 SLC11A2 SLC12A4 SLC16A1 SLC16A2 SLC16A7 SLC1A1 SLC1A6 SLC22A17 SLC22A5 SLC24A3 SLC25A1 SLC25A10 SLC25A11 SLC25A12 SLC25A13 SLC25A15 SLC25A17 SLC25A3 SLC25A32 SLC25A36 SLC25A4 SLC26A2 SLC27A5 SLC28A3 SLC29A3 SLC2A10 SLC2A9 SLC31A1 SLC33A1 SLC35A2 SLC35E1 SLC35E2B SLC35F2 SLC38A10 SLC39A6 SLC3A2 SLC43A3 SLC4A1AP SLC4A3 SLC4A8 SLC5A1 SLC6A1 SLC6A14 SLC6A8 SLC7A1 SLC7A10 SLC7A7 SLC8A1 SLC8A2 SLC9A1 SLC9A5 SLCO3A1 SLF2 SLIRP SLIT1 SMAD2 SMAD5 SMARCC1 SMARCD2 SMARCE1 SMC4 SMC6 SMG5 SMNDC1 SMPX SMS SMU1 SMUG1 SMYD5 SNAI2 SNAP29 SNAPC1 SNF8 SNRK SNRPA1 SNRPB SNRPB2 SNRPD1 SNRPE SNRPF SNRPG SNRPN SNU13 SNX13 SNX17 SNX24 SNX6 SNX7 SOAT1 SOCS3 SOD2 SORBS3 SORCS3 SOX13 SOX15 SOX18 SP3 SP4 SPAG7 SPAG9 SPARCL1 SPATA2 SPATA7 SPDEF SPDL1 SPG21 SPON2 SPOP SPRED2 SPRYD7 SPTBN1 SQLE SQSTM1 SRD5A1 SRM SRP54 SRP9 SRPK1 SRPRA SRPRB SRRT SRSF7 SS18L2 SSB SSBP1 SSPN SSR2 SSRP1 SSX7 ST18 ST3GAL2 ST8SIA1 STAT5B STEAP3 STIMATE STK17B STK24 STK25 STK38 STK39 STMN1 STMN3 STOML2 STRN4 STT3A STUB1 STX4 STXBP1 SUB1 SUCLG1 SUCO SUN2 SUPT16H SUPT20H SUPT6H SUSD5 SUV39H1 SUZ12 SYDE1 SYMPK SYN1 SYNDIG1 SYNGR3 SYPL1 SYT17 TAB2 TACC3 TADA3 TAF1 TAF10 TAF12 TAF1B TAF5 TALDO1 TARBP2 TARS1 TARS2 TAS2R16 TASL TASOR TAX1BP3 TBC1D1 TBC1D13 TBC1D31 TBC1D4 TBCD TBL2 TBP TBR1 TBX1 TBX19 TBX5 TBX6 TBXA2R TCEA1 TCF3 TCF4 TCF7L2 TCIRG1 TCN1 TCOF1 TDG TDRKH TEAD4 TECR TEDC2 TEF TEK TELO2 TEP1 TERF1 TES TESK1 TET3 TEX10 TEX264 TEX30 TFAP4 TFB2M TFDP1 TFG TGFB1I1 TGIF2 THADA THAP11 THAP4 THBS3 THBS4 THEM6 THG1L THNSL2 TIA1 TIAL1 TIMM10 TIMM23 TIMM8B TIMM9 TIPRL TJAP1 TJP1 TK1 TKT TLE1 TLK2 TLN2 TLR2 TM2D1 TMA16 TMBIM6 TMED10 TMED3 TMED9 TMEFF1 TMEM109 TMEM120B TMEM123 TMEM147 TMEM158 TMEM222 TMEM242 TMEM45A TMEM50A TMEM53 TMEM59L TMEM62 TMEM74B TMEM97 TMPO TMSB10 TMUB2 TMX1 TMX4 TNC TNF TNFRSF10B TNFRSF11A TNFRSF21 TNFRSF4 TNFSF13 TNFSF14 TNFSF15 TNFSF8 TNIP2 TNK2 TNNI3K TNNT1 TNNT2 TNS4 TOLLIP TOMM20 TOMM22 TOMM34 TOMM70 TOP2A TP73 TPD52L1 TPM1 TPM4 TPST1 TPX2 TRABD TRAF1 TRAIP TRAPPC11 TRAPPC3 TREX2 TRIB3 TRIM15 TRIM24 TRIM28 TRIM32 TRIM46 TRIP11 TRIP13 TRIT1 TRMO TRMT1L TRMT61B TROAP TRPC6 TRPS1 TSC22D2 TSLIG3A TSPAN12 TSPAN3 TSPAN32 TSPAN4 TSPYL1 TSPYL4 TTC22 TTLL12 TTLL5 TTN TUBA8 TUBB TUBB2A TUBG1 TULP4 TWF1 TYK2 TYMS TYRO3 TYROBP TYRP1 TYW1 U2AF2 UAP1 UBA2 UBAP2L UBE2A UBE2C UBE2E1 UBE2G2 UBE2L6 UBE2M UBE2S UBE4B UBL3 UBL4A UBR7 UBTD1 UCHL5 UFM1 UGCG UGDH UNC5B UNC5C UNG UPF1 UPP1 UQCR10 UQCRC1 UQCRFS1 URGCP URI1 URM1 USF2 USO1 USP22 USP27X USP5 USP6NL UTP14A UTP20 UTP3 VAPB VAT1 VAV2 VCP VCPKMT VDAC1 VDAC2 VEZF1 VHL VIM VIPR2 VOPP1 VPS16 VPS37B VPS4A VPS4B VPS51 VRK1 WAPL WARS1 WAS WBP11 WDR1 WDR25 WDR43 WDR47 WDR6 WDR76 WDR91 WDTC1 WHR1 WIPI2 WNK1 WNT11 WNT6 WWTR1 XPO1 XPOT XRCC5 YARS1 YIF1A YIPF3 YJU2 YKT6 YME1L1 YPEL5 YRDC YTHDC2 YTHDF2 YTHDF3 YWHAB ZBBX ZBED1 ZBTB11 ZBTB44 ZC3H4 ZCCHC4 ZCCHC8 ZDHHC13 ZDHHC18 ZDHHC6 ZFAND1 ZFAND3 ZFC3H1 ZFP2 ZFP37 ZFP69B ZFPL1 ZFR2 ZFYVE26 ZFYVE9 ZHX2 ZKSCAN4 ZMIZ2 ZMPSTE24 ZMYM5 ZNF112 ZNF117 ZNF135 ZNF136 ZNF148 ZNF154 ZNF197 ZNF224 ZNF234 ZNF235 ZNF250 ZNF268 ZNF277 ZNF280D ZNF292 ZNF331 ZNF343 ZNF391 ZNF394 ZNF395 ZNF500 ZNF557 ZNF574 ZNF609 ZNF652 ZNF669 ZNF671 ZNF696 ZNF710 ZNF770 ZNF839 ZPR1 ZSCAN16 ZWILCH ZZZ3
